Gene lists read by software from the paper's tables and supplementary files (Rummagene). Names were converted to human gene symbols, whatever the organism studied; row order is not kept.

Genes (9): IFNG TLR9 STAT3 BCL2 PTGS2 TNF IL10 MMP9 MMP2
Column: v1.xml-TABLE_1-Target

Paper: PMC13785881
